Source: Rummagene, which extracts columns of genes from supplementary tables. Genes are given as human symbols even where the study used another organism, and not in the table's order.

Genes (6): ALDH1A1, CA9, EGFR, FABP7, GFAP, MAP2
Column: fonc-10-00494.nxml--Target_antigen
Caption: weak or no correlations were seen. Single values are shown in the following table (**Table 2**)  Correlation coefficient of the nine biomarkers according to Spearman correlation analysisALDH1CA-IXEGFRGFAPMAP2Mib1NestinNeuNVimentin

Genes (5): ALDH1A1, CA9, EGFR, GFAP, MAP2
Column: fonc-10-00494.nxml--Biomarker

Paper: PMC7193089
